Paper: PMC4529006
Source: Rummagene, which extracts columns of genes from supplementary tables. Genes are given as human symbols even where the study used another organism, and not in the table's order.

Column: ehp.1408549.s001.acco.pdf-1-Gene; ehp.1408549.s001.acco.pdf-2-Unnamed_0
Caption: Click here for additional data file
Genes (10): PLCG2, PLCG1, AKT3, SYN1, NTRK2, SOS2, AKT2, SOS1, BDNF, AKT1
